Gene lists read by software from the paper's tables and supplementary files (Rummagene). Names were converted to human gene symbols, whatever the organism studied; row order is not kept.

Genes (9): BEST1, CDH2, GAPDH, RLBP1, RPE65, TGFB2, TRPM1, VIM, ZEB1
Column: Table_1.xlsx-Real-time_PCR_primers-Supplemental_Table_1_PCR_primers_used_in_this_paper
Caption: analysis and agarose gel electrophoresis. PCR primers used in this study are shown in **Supplementary Table 1**  PCR primers used in this paper  Click here for additional data file

Paper: PMC7317295
